Paper: PMC10805786
Source: Rummagene, which extracts columns of genes from supplementary tables. Genes are given as human symbols even where the study used another organism, and not in the table's order.

Column: 41467_2024_Article_44772.nxml-Table_1-Protein_name
Genes (6): ALDOA ENO1 G6PD GAPDH LDHA PKM
